Source: Rummagene, which extracts columns of genes from supplementary tables. Genes are given as human symbols even where the study used another organism, and not in the table's order.

Genes (115): COTL1, APOD, SERPINC1, RNF114, PPIA, KYAT1, MTA2, NHLRC3, CLEC3B, TMOD2, NAIP, MTAP, RPS28, RASA1, FCGR2B, OSTC, GNG12, AGTPBP1, LBR, PUDP, RPL19, CCAR2, CYP4F11, FCN3, POFUT2, SP1, SUPT16H, DDT, DEK, ARID1B, SIAE, EFTUD2, KMT2D, AFM, BYSL, IFT25, ATP6V1F, CPN1, TENT5C, RSL1D1, PRDX6, RPL23A, TMEM45B, ARPC5L, RPAP3, LRG1, STKLD1, RPL10A, PARP1, LMNB1, COX6B1, UFC1, NSMCE4A, ORM1, ATP5F1D, LGMN, SF3A3, PRKDC, HVCN1, FETUB, TMEM263, PNN, DHX9, FABP5, RRN3, RPS26, CNOT11, SDHD, C1orf35, SERPINA6, PTBP1, AKR1A1, GOSR1, ORC4, RPL39, CDK7, GSTP1, MAPRE3, RBX1, EWSR1, THTPA, ACYP2, PAWR, KDM3B, ARID2, ADARB1, HNMT, RING1, RPS23, GTF2A2, SMU1, WBP11, DBI, ORM2, NFIB, VNN1, DDX3X, LRRC25, HNRNPA1, ADCK5, HMCES, SMARCA5, CBX1, ANG, F10, DAB2IP, CDKN2C, TRA2A, TRIM21, DOK1, H1-5, HNF4A, AGT, MIF, OMA1
Column: 10120_2023_1379_MOESM1_ESM.xlsx-Table_S2-Table_S2_List_of_proteins_enriched_in_PM_samples
Caption: Supplementary file1 (XLSX 30 KB)

Genes (10): TADA1, SMTN, TBC1D14, SEMA3C, PLCB1, ITGA7, RAB6B, DUOXA2, MSRB3, LIMS1
Column: 10120_2023_1379_MOESM1_ESM.xlsx-Table_S4-Table_S4_Weight_of_each_proteins_in_prognostic_signature
Caption: Supplementary file1 (XLSX 30 KB)

Paper: PMC10284991
